Source: Rummagene, which extracts columns of genes from supplementary tables. Genes are given as human symbols even where the study used another organism, and not in the table's order.

Genes (45): IDH1, ARAF, NRAS, ERCC2, PIK3CB, EGFR, KIT, CTNNB1, KRAS, PTEN, MARK3, MAPK1, GNAS, POLE, MTOR, FLT3, CDK4, EP300, HARS1, B2M, PIK3R1, CREBBP, ERBB2, IDH2, ACADS, ABCC10, PRKCI, BRAF, FGFR3, ERBB3, MAP2K1, PPP2R1A, DNMT3A, RXRA, RAC1, CDKN2A, HRAS, PIK3CA, TOP2B, ATM, AKT1, GPX1, EZH2, CHEK2, FGFR2
Column: MSB-14-e7974-s014.xlsx-EV_12-Gene
Caption: relevance, many (i.e., 45) of the proteins with hotspot mutations are classified as druggable (**Dataset EV12**)  Dataset EV12  Click here for additional data file

Genes (58): CHP2, SCN2A, IL21, C5, MPO, RXRA, C3, MAPK8, ITGAX, IRF7, POLR1A, IL1RAP, LRRC4C, SUPT5H, F10, PSMB3, CARM1, PRKAG3, KPNA1, RPA1, TNPO1, IL6, TLR4, METTL14, MCM7, CHRNB2, WDR5, CFB, CUL1, MAP1LC3A, XRCC5, GNB1, CDC7, SERPINA10, ACTB, EIF5A, TTC7B, UBA3, KDM1B, CUL4B, C6, GNG2, CYFIP1, CNOT1, BMP2, MCM6, COL4A2, TRAF2, RAMP2, CSF2RB, TAF1, CAB39, ABCD1, ILK, FLT1, SCAF8, ITGA2B, UCHL1
Column: MSB-14-e7974.nxml--Gene_name
Caption: interfaces can lead to disease development by disrupting interactions with regulatory proteins (PIK3CA and PPP2R**1**)  Significant gene hits with mutation clusters at the interaction interfaces that are currently not in the Cancer Gene CensusCARM1C5METTL14CUL1ABCD1SCN2AIL1RAPMAP1LC3ACNOT1ITGAXCUL4BUCHL1SUPT5HBMP2CSF2RBGNB1LRRC4CC6WDR5POLR1AILKRXRAFLT1UBA3IL6PRKAG3TLR4MCM6TNPO1CYFIP1ACTBCHRNB2MPOMCM7SERPINA10EIF5AKPNA1CDC7ITGA2BF10IRF7RPA1CHP2RAMP2COL4A2GNG2CAB39C3CFBTAF1KDM1BTRAF2SCAF8MAPK8IL21XRCC5TTC7BPSMB3

Genes (46): PODNL1, LRP1, RRAD, MAP2K1, RBL2, ERBB3, HRAS, REPS1, RAC1, CREBBP, CDK4, AKT1, BCOR, IDH1, KLF5, SH3GLB2, CDKN2A, PIK3CB, ERBB2, NRAS, ARAF, FGFR3, PBX2, GNA11, KRAS, EP300, PPP1R9A, GNAQ, ZNF91, BRAF, FGFR2, PIK3CA, FLT3, KIT, SMAD4, FZD6, RRAS2, U2AF1, EGFR, TMPRSS3, FBXW7, SOS1, EZH2, ZNF721, ARHGAP5, IDH2
Column: MSB-14-e7974-s004.xlsx-EV_2-Gene_with_a_hotspot_mutation
Caption: the Cancer Gene Census (Futreal et al, 2004). These instances are listed in the **Dataset EV2**  Dataset EV2  Click here for additional data file

Genes (67): CREBBP, BRD3, LRP1B, SRGAP3, RET, FGFR3, PIK3CA, TRAF7, KIT, ZNF91, KMT2A, PIK3CB, BRAF, JAK1, GNA11, TMPRSS2, ZRSR2, BCORL1, IDH2, ERBB2, FGFR4, KLF4, PDGFRA, KLF6, PDGFRB, ERBB4, PBX1, KMT2C, NRAS, CDK6, SMO, SH3GL1, ARAF, EPS15, ERBB3, ZNF721, MAP2K4, KMT2D, FLT4, RB1, FGFR1, MAP2K2, MAP3K13, OMD, RAF1, JAK3, EP300, RALGDS, KDR, JAK2, FGFR2, GNAQ, HRAS, RRAS2, FLT3, SMAD2, RRAD, SMAD3, BRD4, IDH1, EGFR, KRAS, SYK, AKT2, RHOH, CDKN2C, AFDN
Column: MSB-14-e7974-s004.xlsx-EV_2-Homologue
Caption: the Cancer Gene Census (Futreal et al, 2004). These instances are listed in the **Dataset EV2**  Dataset EV2  Click here for additional data file

Genes (53): DNMT3A, B2M, EZH2, MB21D2, KRTAP4-5, GNAQ, U2AF1, SMAD4, FBXW7, PTEN, ATM, PTH2, GNA11, PBX2, NRAS, FGFR3, IDH2, PIK3CA, PPP2R1A, EP300, EFCAB6, RAC1, MAPK1, FGFR2, KRAS, ERBB2, CDKN2A, DLC1, RXRA, RHPN2, GNAS, WDR87, CTNNB1, NAB2, CHEK2, SF3B1, IDH1, NEFH, CREBBP, BRAF, FLT3, POLE, MTOR, ARHGAP5, COQ10A, AKT1, SPOP, ZNF91, HRAS, KIT, EGFR, ERBB3, NFE2L2
Column: MSB-14-e7974-s008.xlsx-EV_6-Categorization_of_mutations_that_were_observed_in_10_and_more_patients; MSB-14-e7974-s008.xlsx-EV_6-Unnamed_1
Caption: binding properties and were likely activating, and (iii) all other instances (Fig 3B and **Dataset EV6**)  Dataset EV6  Click here for additional data file

Genes (34): KLF5, ARHGAP5, TOP2B, GPX1, PPIL2, REPS1, PRKCI, NSFL1C, PIK3CB, CARM1, MARK3, ARAF, LRRCC1, PEAR1, ASCC3, TMEM63B, ALS2, PBX2, DHX9, RHEB, SCYL3, EIF5A, PCBP1, MB21D2, BAZ1A, HACL2, ANKHD1-EIF4EBP3, SOS1, RRAS2, RHPN2, RXRA, RBL2, PNPLA4, ZBTB7A
Column: MSB-14-e7974-s009.xlsx-EV_7-Protien_candidate_with_a_hotspot_mutation
Caption: had interaction neighborhoods strongly enriched in the known cancer drivers (adjusted P < 0.05, **Dataset EV7**)  Dataset EV7  Click here for additional data file

Genes (87): MAP1LC3A, SCAF8, CNOT1, METTL14, BMP2, EIF5A, CREBBP, WDR5, FLT1, TTC7B, MAPK8, ACTB, UCHL1, IRF7, CUL4B, ABCD1, MPO, TAF1, RXRA, PAX5, IL21, KIT, ITGA2B, C3, XRCC5, CHP2, RAMP2, CUL1, RAC1, LRRC4C, SPOP, IL1RAP, SCN2A, MCM6, CBL, PPP2R1A, BRAF, HRAS, FGFR2, PRKAG3, SMAD4, VHL, RAF1, SERPINA10, GNAS, CDC7, KDM1B, CTNNB1, IL6, COL4A2, MCM7, CSF2RB, MAX, TNPO1, ERBB2, KRAS, RHOA, UBA3, KPNA1, XPO1, MAPK1, POLR1A, RUNX1, ILK, CARM1, PSMB3, PIK3R1, FGFR3, C5, SUPT5H, GNG2, TRAF2, CYFIP1, CAB39, F10, CDK4, CFB, STAT3, DICER1, RPA1, FBXW7, C6, CHRNB2, PIK3CA, ITGAX, GNB1, TLR4
Column: MSB-14-e7974-s011.xlsx-EV_9-Gene
Caption: regulatory proteins (PIK3CA and PPP2R1A) or by preventing GTP hydrolysis (KRAS, HRAS, and GNAS); **Dataset EV9**  Dataset EV9  Click here for additional data file

Genes (49): IDH2, EZH2, ATM, HRAS, MAPK1, PIK3R1, GPX1, ERBB2, RHEB, EGFR, KRAS, TOP2B, POLE, METTL14, MTOR, BRAF, ERCC2, PIK3CA, MARK3, PPIL2, PPM1J, ACADS, ERBB3, MAP3K1, ARAF, IDH1, DHX9, EP300, CREBBP, CARM1, PNPLA4, RAC1, AKT1, PTEN, DNMT3A, CSGALNACT2, ASCC3, PPP6C, CDK4, HARS1, PIK3CB, FGFR2, PRKCI, CHEK2, MAP2K1, FLT3, FGFR3, MBOAT2, KIT
Column: MSB-14-e7974-s005.xlsx-EV_3-Gene_name
Caption: × 10−5, chi‐squared test, respectively, compared to the other two sets; Fig 2B and **Dataset EV3**  Dataset EV3  Click here for additional data file

Genes (24): LRRCC1, C3orf70, FERRY3, TMCC1, KRAS, GNAS, PIK3CA, SCYL3, OXR1, RAC1, PIK3CB, ERBB2, EGFR, DHX9, PRKCI, PBX2, RHPN2, FZD6, PPP1R9A, TMEM63B, ZNF706, MB21D2, ABCC10, CDK4
Column: MSB-14-e7974-s013.xlsx-EV_11-Gene_name
Caption: of the genes with hotspots are also frequently found overexpressed in different tumor types (**Dataset EV11**)  Dataset EV11  Click here for additional data file

Genes (35): MAP3K1, SMAD4, POLE, ERCC2, FLT3, PTEN, SPOP, FRG2C, LIMCH1, CIC, FBXW7, ASCC3, IDH2, CDKN2A, PIK3R1, BCOR, ARHGAP5, DLC1, MAX, EP300, ZC3H4, ABCA5, AGBL4, FUBP1, CREBBP, RBL2, DNMT3A, B2M, IDH1, ATM, EZH2, TP53, CHEK2, KLF5, CFAP20DC
Column: MSB-14-e7974-s007.xlsx-EV_5-Gene_with_a_hotspot_mutation
Caption: 15 genes with a hotspot mutation also exhibited mutation patterns typical of tumor suppressors (**Dataset EV5**)  Dataset EV5  Click here for additional data file

Paper: PMC5866917
